Paper: PMC13633245 (part 2 of 2)
Source: Rummagene, which extracts columns of genes from supplementary tables. Genes are given as human symbols even where the study used another organism, and not in the table's order.

Column: 41398_2026_4301_MOESM6_ESM.xlsx-VLMC-gene
Genes (363): AATF, ABCA6, ABCA8, ABCA9, ABLIM3, ABR, ACAD10, ACSS2, ACTN1, ACTR3, ADAM19, ADAM22, ADAMTS17, ADAMTS9, ADAMTSL1, ADD1, AGA, AKAP12, AKAP7, AKIRIN1, AKR1D1, ALDH1A1, ANKRD44, ANPEP, APCDD1, APOD, ARHGAP24, ARHGAP44, ARHGAP5, ATF3, ATOSA, ATP11C, ATP1A2, ATXN1, ATXN7L3B, BATF3, BAZ1A, BBS2, BCAR1, BIRC2, BIRC3, BMPR2, BZW2, C5, CAMK1D, CANX, CARF, CARS1, CASP10, CASP7, CCDC138, CCDC14, CCDC62, CCL11, CCL19, CCL2, CCND2, CCT3, CCT6A, CD200, CD40, CD99L2, CDC25B, CDH5, CDK17, CEBPB, CEBPD, CEMIP2, CFB, CGNL1, CHORDC1, CHSY3, CLCC1, CLEC2B, CMBL, CMSS1, COBLL1, COL11A1, COL15A1, COL23A1, COL6A3, CPED1, CPXM2, CSRP2, CSTF3, CTDSPL, CXCL10, CXCL2, CYBRD1, CYTH3, DCBLD1, DCLK1, DCN, DDX21, DECR1, DHTKD1, DKK2, DNAAF9, DNAH3, DNAJB1, DNAJB6, DUSP1, DUSP5, EEF1A1, EEIG1, EGR1, EIF1B, EIF3I, EIF4E, ELK4, ENTPD4, EPS8, ETV4, FAM111A, FAM13C, FAM161A, FBLN5, FBXO8, FCHSD2, FHIT, FILIP1, FILIP1L, FKBP4, FKBP5, FLNB, FLRT2, FOCAD, FOS, FRMD4B, FSAF1, GARS1, GBP2, GLT8D2, GLUD1, GPCPD1, GSPT1, H1-10, HEG1, HK2, HRH1, HSP90B1, HSPA4, HSPA5, HSPA9, HSPE1, ICAM1, IDO1, IER3, IFIH1, IFNAR2, IFNGR2, IFRD1, IFT81, IGFBP5, IL6R, IRF1, ITGB5, ITGBL1, ITIH5, ITPR2, JAK2, JDP2, JUNB, KATNAL1, KDM1B, KIAA0825, KLF12, KLF9, KLHL29, KLHL42, LAMA1, LAMC1, LAMC3, LASP1, LRP2BP, LRRFIP2, LYPLAL1, MAFF, MAGT1, MAOB, MAP2K1, MAP2K3, MAPK6, MARCKS, MARS1, MBNL1, METTL24, MGAT4A, MITF, MLF1, MLH3, MTA3, MX2, MYC, NARS1, NDRG1, NDRG2, NFIL3, NFKB1, NFKB2, NFKBIA, NFKBIB, NFKBIZ, NID2, NKAIN3, NMT2, NOC3L, NOCT, NOX4, NPAT, NPC1, NPEPL1, NPM1, NR1D2, NR4A3, NRG1, NTRK2, NUB1, OPHN1, P2RX7, P4HA1, PARP14, PARP8, PBK, PDE10A, PDE4B, PDE7A, PDGFD, PDIA3, PDS5B, PELI2, PGCKA1, PHLDA1, PI16, PIGA, PIK3R1, PIM3, PIR, PLAT, PLK2, PPA1, PPAN, PPAT, PPM1K, PRCP, PRKCA, PRKN, PRR16, PSME1, PSME2, PTDSS1, PTGES3, PTK2, PTN, PTPN3, PTX3, PUS7, PYGB, RAB30, RADIL, RASGEF1B, RASL12, RBFOX1, RBPMS, RDH10, REL, RELB, RFTN2, RGMA, RGN, RGS2, RHOBTB1, RIPK2, RND1, RNF122, RNF19B, RNF220, RPF2, RPL34, RPL6, RPL7A, RPLP0, RSAD2, RTTN, RUNX2, SAMD4A, SAMHD1, SARAF, SARS1, SCNN1B, SEC23B, SELENBP1, SEMA3D, SESN3, SHMT1, SIK1, SIK2, SLC16A14, SLC40A1, SLC6A9, SLC7A2, SLC7A8, SLC9A8, SLF1, SLIT2, SMG1, SNRK, SOCS3, SOD2, SPATA6, SPSB1, SPTSSA, SRGAP1, SRPRA, ST3GAL4, STAP1, STAT1, STAT3, STEAP4, STX11, STXBP1, SUFU, SUN2, TBC1D2B, TBC1D4, TFDP2, TFPI2, THBS1, TIMP1, TLR2, TMEM154, TNFAIP3, TNFAIP6, TNS1, TNS3, TP53INP1, TPCN1, TPM3, TPT1, TRAF1, TRAF3, TRIO, TRIP10, TSPAN9, TTC27, UBD, UGCG, USP40, USP54, VCAM1, VEGFD, VMP1, WARS1, WASF3, WDR43, WNT5A, WTAP, ZBTB38, ZDHHC4, ZFP36, ZNF804A, ZNRF1, ZSWIM6

Column: 41398_2026_4301_MOESM6_ESM.xlsx-mural-gene
Genes (869): ABCE1, ABCG2, ABL2, ABLIM1, ABLIM3, ABTB2, ACKR1, ACO1, ACSL1, ACSL4, ACSL5, ACSS2, ACTN1, ACTR3, ADAM32, ADAM9, ADAMTS1, ADAMTS4, ADAMTS9, ADGRA2, ADGRG6, ADHFE1, AFF4, AFG2A, AGA, AGO2, AGPAT4, AKAP12, AKR1D1, ALDH18A1, AMMECR1L, AMN1, ANKFY1, ANKIB1, ANKRD44, ANXA1, APCDD1, APCDD1L, ARF1, ARF4, ARF6, ARHGAP18, ARHGAP23, ARHGAP25, ARHGAP26, ARHGAP32, ARHGAP44, ARHGAP8, ARID3B, ARID5B, ARL5B, ARLN, ARPP19, ARRDC3, ARSD, AS3MT, ASXL1, ATF3, ATF6, ATG10, ATOSA, ATP10D, ATP11C, ATP1A1, ATP1A2, ATP2C1, ATXN7L2, B2M, B4GALT1, B4GALT4, B4GALT5, BATF2, BATF3, BAZ1A, BBS1, BBS9, BCL2, BCL3, BHLHE40, BICD1, BIN2, BIRC2, BIRC3, BLTP1, BMP5, BMPR2, BNC2, BST2, BTF3, BTG2, BZW2, C1R, C1orf198, CACHD1, CADPS2, CALCOCO1, CALCRL, CAMK2D, CAPZA2, CARD19, CARF, CARS1, CASP10, CASP7, CASP8, CCDC14, CCDC167, CCDC194, CCDC6, CCDC62, CCL2, CCN1, CCND3, CCNJ, CCNK, CCSER1, CCT2, CCT4, CCT5, CCT6A, CCT7, CD200, CD40, CD47, CD74, CD83, CDC40, CDC42EP2, CDH5, CDK14, CDK17, CDKL1, CDKN1A, CEBPB, CEBPD, CEBPG, CEMIP2, CEP162, CFB, CHD1, CHGB, CHMP4B, CHORDC1, CHSY3, CIITA, CKMT2, CLCC1, CLCN5, CLEC14A, CLEC1A, CLEC2B, CLIC2, CLU, CMSS1, CNDP2, CNGA4, CNKSR3, CNOT10, CNP, CNST, COL12A1, COL4A3, COL4A4, COL5A3, COLEC12, COLGALT2, COQ10B, CPD, CPEB3, CPNE8, CREB5, CRISPLD2, CSF1, CSF3, CSNK1A1, CSNK1E, CSRNP1, CSRP2, CSTB, CTC1, CTDSPL, CTSS, CUL2, CXCL10, CXCL11, CXCL2, CXCL9, CYB561A3, CYCS, DAAM1, DCLK1, DCLK3, DCUN1D3, DDR1, DDX21, DDX3X, DDX60, DEGS2, DENND3, DEUP1, DHTKD1, DHX9, DLC1, DMAC2L, DMD, DNAAF9, DNAJB6, DNAJC13, DNAJC3, DNMT3A, DOCK4, DROSHA, DSE, DST, DTWD1, DTX3L, DUSP1, DUSP16, DUSP2, DUSP5, ECM1, EDN1, EEF2K, EFCAB11, EGLN1, EGR1, EHD4, EIF1, EIF1B, EIF2AK2, EIF3I, EIPR1, ELK4, ELL2, ELOVL6, EMG1, EMILIN2, EMP1, EMP2, ENO1, ENPP1, ENTPD4, EPHX3, EPSTI1, ERBB2, ERC1, ERCC6L2, ERG, ERMARD, ERRFI1, ESCO1, ETV6, EXT1, F5, FABP5, FAM111A, FAM135A, FAM13A, FAM13C, FAM149B1, FAM171A1, FBL, FBXL4, FBXO4, FBXO42, FDPS, FDX1, FGD4, FGL2, FHAD1, FILIP1L, FJX1, FKBP4, FLNB, FLOT1, FN1, FOCAD, FOS, FOSL2, FRMD6, FUNDC1, FXR1, G3BP2, GADD45A, GADD45B, GALNT1, GBP1, GBP2, GBP5, GCC2, GCH1, GCLC, GEMIN5, GFOD2, GHITM, GHSR, GKAP1, GLB1L, GLI2, GLS, GNG10, GNG11, GPC6, GPCPD1, GPR155, GPR4, GPRC5B, GREB1L, GRK3, GRM7, GTF2F2, H2AZ1, HAVCR2, HCN1, HDAC9, HDIP1, HERC5, HERC6, HEXB, HGF, HIF3A, HIVEP1, HK1, HLA-DRA, HM13, HMGCLL1, HMGCS1, HNMT, HNRNPM, HS3ST1, HSD17B7, HSP90B1, HSPA4, HSPA5, HSPA8, HSPA9, HSPE1, HSPH1, ICAM1, ICE1, ID2, ID3, IDH2, IER2, IER3, IFI6, IFIH1, IFIT1, IFIT2, IFIT3, IFNGR2, IFRD1, IFT81, IGF2BP2, IGFBP4, IKZF3, IL15, IL1R1, IL1RAP, IL33, IL34, IL6ST, INPP5B, INTS6L, IPO7, IQGAP2, IRF1, IRF7, IRF8, IRS1, ISG15, ISG20, ITGA4, ITGAL, ITGB3, ITGB5, ITIH5, ITPR2, IVNS1ABP, JAK2, JAM2, JDP2, JUN, JUNB, KCNIP1, KCNIP2, KCNN2, KCNT2, KCTD20, KCTD3, KDM3B, KIAA0825, KIAA1328, KLC4, KLF6, KLF7, KLHL24, KLHL29, KLHL3, KLHL5, KLHL8, KLRF1, KPNA2, KTN1, KYNU, LACTB, LAMB1, LAMTOR2, LAP3, LAPTM4A, LARS1, LASP1, LBR, LDLR, LDLRAD3, LEF1, LIX1, LMO7, LOXL3, LPAR6, LRATD2, LRP2BP, LRRC1, LURAP1, LYN, LYPLAL1, MACF1, MACROH2A1, MAD2L2, MADCAM1, MAFF, MANF, MAP2K1, MAP2K6, MAP3K5, MAP3K8, MAP4, MAP4K4, MAPK6, MARCHF3, MBNL1, MCC, MCL1, MCTP2, MDN1, MED12L, MEGF6, METTL1, METTL24, METTL25, MFSD2A, MICU3, MINDY2, MITF, MLH3, MLKL, MLLT3, MMAA, MOB3B, MORC3, MORF4L2, MPP7, MPPED2, MROH1, MRPL30, MSN, MT1A, MTUS1, MX1, MX2, MXD1, MYADM, MYC, MYO1E, N4BP1, NABP1, NAMPT, NARS1, NAV1, NAV2, NCOA7, NDRG1, NDRG2, NDST1, NDST3, NEDD4L, NFIA, NFIL3, NFKB1, NFKBIA, NFKBIB, NFKBIZ, NGLY1, NHERF2, NLK, NLRC5, NMI, NOCT, NONO, NOP56, NOS3, NPM1, NR3C2, NR4A1, NR4A3, NRAP, NSUN2, NTRK3, NUB1, NUDC, NUFIP2, OAS2, OBSL1, OCLN, ODC1, OMA1, OSBPL3, OSMR, OTULINL, P2RX7, P4HA1, PABPC1, PAG1, PAPOLA, PARP12, PARP14, PCCA, PCMTD1, PCSK2, PDCD1LG2, PDE4B, PDE4C, PDE4D, PDE6H, PDIA3, PDIA6, PDLIM5, PFKFB4, PFKP, PGCKA1, PGM2, PHACTR1, PHF11, PHF6, PHLDA1, PHLDA2, PHTF1, PI4K2B, PIK3C2A, PIK3R3, PIM1, PIM3, PITPNB, PLA1A, PLAT, PLAU, PLAUR, PLCB4, PLCG1, PLEKHA2, PLEKHG1, PLEKHO1, PLEKHS1, PLK2, PLPP3, PLSCR1, PMAIP1, PPA1, PPAN, PPID, PPM1L, PPP1CB, PPP1R13B, PPP1R15A, PPP2R5B, PRDM1, PRDM11, PRDX1, PRKCA, PRKX, PSD3, PSMA3, PSMA5, PSMB8, PSMB9, PSMD6, PSMD7, PSME1, PSME2, PTCH1, PTER, PTGES3, PTH1R, PTK2, PTMA, PTPDC1, PTPN1, PTPN2, PTPRE, RAB12, RAB30, RAC1, RACK1, RAD18, RALGAPA2, RALGDS, RAP1GDS1, RASD1, RASGRP3, RASSF1, RBM18, RBM8A, RCAN1, RCN1, RDH10, REEP5, RELB, RELL1, REM1, REXO5, RFT1, RFTN2, RGS2, RGS4, RGS6, RGS7BP, RHBDD1, RHBDF2, RHOBTB1, RHOJ, RIGI, RIN3, RIPK1, RIPK2, RND1, RNF122, RNF19B, RNF220, RNLS, RPAP3, RPL11, RPL27, RPL34, RPL36AL, RPL37, RPL7, RPL7A, RPLP0, RPLP1, RPS14, RPS15, RPS27A, RPS9, RPSA, RSAD2, RTTN, RUNDC3B, RUNX2, RYBP, S100PBP, S1PR1, SAMD9, SAMHD1, SAP130, SAR1B, SAT1, SBNO2, SDCBP, SEC23B, SEC24A, SEC61B, SEC63, SELP, SEMA3F, SEMA7A, SEPTIN10, SERBP1, SERPINB1, SERPINE1, SERPINE2, SERPINH1, SESN3, SETBP1, SFMBT1, SFMBT2, SGMS1, SH2D4B, SH3KBP1, SHB, SHISA5, SHROOM4, SIAH2, SIK1, SKAP1, SLC12A2, SLC16A12, SLC1A5, SLC20A1, SLC25A28, SLC25A6, SLC30A4, SLC35D2, SLC38A1, SLC38A2, SLC38A9, SLC39A10, SLC39A8, SLC40A1, SLC41A1, SLC46A3, SLC4A4, SLC52A3, SLC6A13, SLC6A9, SLC71A2, SLC7A11, SLC7A2, SLC7A8, SLC9A7, SLC9A8, SLC9A9, SLF1, SMAD9, SMG6, SMIM35, SNED1, SNRK, SNTB1, SNX10, SOAT1, SOCS1, SOCS3, SOD2, SP140, SPAG9, SPATS2, SPIC, SPIDR, SPMIP11, SPSB1, SPTLC1, SPTSSA, SQLE, SQOR, SRBD1, ST6GALNAC3, ST7, ST7L, STAT1, STAT3, STAT5A, STIP1, STK3, STK38, STOM, STOX2, STRIP2, STX11, STX6, STXBP1, SUFU, SUSD5, SWAP70, SYNJ2, SYS1, SYTL4, TAP1, TAP2, TAPBP, TBC1D31, TBC1D4, TBXA2R, TCF7L2, TEAD4, TET1, TFDP2, TFPI2, TFRC, TGFB3, TGM2, THBD, THBS1, THRAP3, TIFA, TIMP1, TIPARP, TIRAP, TLE3, TM4SF1, TMED10, TMED9, TMEM150C, TMEM184C, TMEM38A, TMEM45A, TMTC1, TNFAIP3, TNFRSF21, TNIP1, TNRC6C, TP53BP2, TPK1, TPM3, TPT1, TRA2B, TRABD2B, TRAF1, TRAF3, TRAF3IP2, TRAF3IP3, TRERF1, TRIM14, TRIM16, TRIM25, TRIP10, TTC27, TTLL3, TUBB, TUBB6, TXLNB, TXNRD1, UBB, UBC, UBD, UBE2D3, UBE2L6, UBR1, UGGT1, UNC13B, UNC5C, UNC93B1, UPF2, USP15, USP18, USP25, USP40, USP53, USP6NL, VEGFC, VKORC1L1, VMP1, WARS1, WDFY1, WDR43, WIPF3, WNK1, WSB2, WTAP, WWP1, XAF1, XBP1, XIAP, XYLT2, YBX3, ZBTB7C, ZC3H6, ZC3HAV1, ZCCHC2, ZFAND2A, ZFP36, ZFPM2, ZFYVE21, ZGPAT, ZHX2, ZNF385D, ZNFX1, ZNRF3, ZSWIM6, ZYX

Column: 41398_2026_4301_MOESM6_ESM.xlsx-microglia-gene
Genes (1422): A4GALT, AASDH, ABCA13, ABCE1, ABCF1, ABCF2, ABCG1, ABHD10, ABHD12, ABHD18, ABHD5, ABT1, ABTB2, ACAA2, ACAD11, ACADL, ACAT1, ACAT2, ACBD3, ACOD1, ACOT7, ACSF2, ACSL1, ACSS2, ACVR1B, ACVR2A, ADA2, ADAM28, ADAMTS14, ADAP1, ADAP2, ADCK1, ADCK5, ADGB, ADGRE5, ADGRG3, ADGRG6, ADGRL2, ADIPOR2, ADM, ADPGK, ADPRH, ADRB2, AFAP1, AFF4, AGAP3, AGBL3, AGFG1, AGK, AGO2, AGO3, AHCYL1, AHI1, AHSA1, AIG1, AKAP11, AKR1A1, AKT2, ALDH1L2, ALOX5, ALPK1, ALYREF, AMN1, ANGEL1, ANKDD1B, ANKLE2, ANKRD37, ANKRD39, ANKRD44, ANKS1A, ANTXR2, AP1B1, AP2B1, AP3D1, APCDD1L, APLP2, APP, ARF1, ARF4, ARF6, ARFGEF2, ARG1, ARG2, ARHGAP12, ARHGAP17, ARHGAP18, ARHGAP25, ARHGAP31, ARHGAP32, ARHGAP4, ARHGAP5, ARHGEF12, ARHGEF38, ARID5B, ARL10, ARL5A, ARL8B, ARMC10, ARMC2, ARMCX6, ARMH1, ARMH3, ARSB, ARSJ, ASAP1, ASRGL1, ASTE1, ASTN2, ATAT1, ATF3, ATG3, ATG4C, ATG7, ATN1, ATP10D, ATP1A1, ATP2A3, ATP6AP2, ATP6V0A1, ATP6V0D1, ATP6V1C1, ATP6V1H, ATRAID, ATXN1, ATXN3L, ATXN7L1, AZIN1, AZIN2, B4GALT1, B4GALT4, B4GALT5, BABAM1, BATF, BAZ1A, BCAP31, BCAR3, BCL3, BDH2, BEND5, BHLHE40, BICC1, BIN1, BIN2, BIRC2, BIRC3, BMP6, BNIP3L, BORA, BRCC3, BRIX1, BRPF3, BTF3, BTG2, BTK, BUB3, C14orf93, C17orf75, C1R, C1orf185, C1orf74, C4orf33, C5, C6orf89, C8orf34, C8orf58, CA13, CACNB4, CACUL1, CACYBP, CAGE1, CALU, CAMK1D, CAMLG, CAPN15, CARF, CARS2, CATSPER2, CAVIN1, CBFA2T3, CBR3, CBX5, CCDC117, CCDC122, CCDC167, CCDC170, CCDC22, CCDC6, CCDC62, CCDC82, CCL2, CCL3L1, CCL4, CCL8, CCM2L, CCN4, CCND3, CCSER1, CCT2, CCT3, CCT4, CCT5, CCT6A, CCT7, CCT8, CD109, CD164, CD22, CD37, CD40, CD44, CD47, CD83, CDC40, CDH4, CDK1, CDK14, CDK17, CDK2AP2, CDK6, CDKN1A, CDS1, CEBPB, CEBPD, CEMIP2, CENATAC, CENPI, CEP250, CERS2, CFL1, CGRRF1, CHCHD3, CHD9, CHMP6, CHORDC1, CHPF2, CHST12, CHTOP, CIC, CIITA, CISH, CLASRP, CLCN1, CLCN6, CLEC2B, CLEC5A, CLIC2, CLIC4, CLINT1, CLTB, CMBL, CMC4, CMTM7, CMTR2, CNEP1R1, CNOT11, CNOT8, CNPY3, CNRIP1, COL4A1, COPG2, COX6A2, CPD, CPEB3, CPEB4, CPED1, CPNE2, CPSF3, CRADD, CREG1, CRELD1, CRIM1, CRPPA, CRY1, CRY2, CSAD, CSF2RB, CSRNP1, CSRP2, CSTB, CSTF1, CSTF2, CTPS2, CTR9, CTSA, CTSB, CTSC, CTSL, CTSO, CUTA, CX3CR1, CXCL10, CXCL2, CYB561A3, CYBB, CYCS, CYFIP1, CYP2S1, CYP51A1, CYRIA, DAB1, DAG1, DAPK3, DAZAP1, DBNDD2, DCAF13, DCLRE1A, DCUN1D3, DCUN1D4, DCXR, DDIT3, DDOST, DDX47, DDX51, DECR1, DEDD2, DENND4A, DENND5A, DEPTOR, DERL1, DGKD, DHRS3, DHX33, DHX34, DHX38, DISC1, DLEC1, DLG4, DLGAP2, DMP1, DNAH10, DNAJB1, DNAJB11, DNAJB14, DNAJB6, DNAJC14, DNAJC15, DNAJC3, DNM1L, DOCK11, DOCK3, DOCK4, DOLPP1, DOP1B, DPF3, DPH3, DPP10, DRG2, DTWD1, DUSP1, DUSP16, DUSP4, DUSP5, DYNLL2, EBNA1BP2, EDEM2, EDEM3, EEF1A1, EEF1D, EEF2, EFCAB12, EFHD1, EGFL6, EGR1, EHD1, EIF1AD, EIF4E, EIF4G1, EIF5B, EIPR1, ELK1, ELL2, ELMO1, ELOVL5, EMC6, EMID1, EMILIN2, ENTPD1, ENTPD4, ENTPD6, ENTREP1, EPAS1, EPB41, EPM2A, EPRS1, EPS15L1, EPS8, ERCC1, ERGIC1, ERMP1, ESF1, ESR1, ETF1, ETFDH, ETNK1, ETV1, ETV3, EVI2B, EVI5L, EXD1, EXOSC3, EXTL3, EYA4, EZH1, F13A1, FADS1, FAM111A, FAM114A1, FAM149B1, FAM20C, FAM227B, FAM241A, FAM53C, FANCC, FANCG, FAS, FBLIM1, FBXL20, FBXL4, FBXL5, FBXO25, FBXO4, FBXO48, FBXW7, FBXW8, FCRL3, FDPS, FEM1C, FGD2, FGF1, FGGY, FH, FHAD1, FHIT, FILIP1, FKBP15, FKBP4, FLI1, FLII, FLVCR1, FMNL2, FMR1, FNDC3B, FNTB, FOS, FOSL2, FOXN3, FOXO1, FOXO3, FOXP1, FRMD4B, FRMPD1, FUNDC2, FXR1, FYB1, FYN, G3BP1, GABPA, GADD45B, GALE, GALNT7, GAR1, GARS1, GATM, GCA, GDI1, GEMIN7, GFOD2, GHITM, GIN1, GK5, GLB1L, GLCCI1, GLIPR1, GLMP, GLRX, GLS, GLUD1, GM2A, GMPR, GMPR2, GNAI3, GNAL, GNB2, GNL2, GNPAT, GOLM1, GOLM2, GOLPH3L, GPANK1, GPCPD1, GPD1L, GPD2, GPR157, GPR34, GPR87, GPRC5C, GREB1L, GRHL3, GRIN2D, GRN, GSK3A, GSPT1, GTF2I, H2AJ, H2AZ1, HACL2, HAPSTR1, HCFC1, HDAC2, HDAC4, HDAC9, HERPUD2, HESX1, HFE, HGF, HIGD1C, HIKESHI, HK3, HM13, HMGCR, HMGN3, HMGN4, HMOX1, HMOX2, HNRNPH2, HNRNPR, HOMER3, HPS3, HPSE2, HS6ST1, HS6ST3, HSD17B11, HSD17B8, HSDL1, HSP90AA1, HSP90AB1, HSP90B1, HSPA13, HSPA4, HSPA5, HSPA8, HSPA9, HSPD1, HSPE1, HSPH1, HYAL2, HYCC1, HYKK, HYOU1, HYPK, ICAM1, ICE2, IDO1, IER2, IER5, IFNAR2, IFNGR1, IFNLR1, IFTAP, IGF1, IGF2BP2, IKZF2, IL16, IL17D, IL1A, IL1RAP, IL4R, IL6R, ILF2, ILF3, ING4, INTS1, INTS6, IPPK, IQCB1, IQCM, IQSEC1, IRF1, ITFG2, ITGAM, ITGB1, ITGB1BP2, ITGB5, IVNS1ABP, JADE2, JUN, JUNB, KAT2A, KAT8, KBTBD12, KBTBD8, KCNJ2, KCNK13, KCNQ5, KDM6B, KIAA0319L, KIAA0586, KIF13B, KIF1C, KIF2A, KIRREL1, KL, KLF12, KLF3, KLHDC1, KLHL2, KLHL42, KPNA3, KPTN, KRCC1, KTN1, KYAT1, LAMB1, LAMP1, LAMTOR1, LAMTOR2, LAP3, LAPTM4A, LARS1, LBR, LCLAT1, LEO1, LFNG, LIG3, LIMA1, LLGL1, LMNB2, LONP2, LONRF1, LPGAT1, LPXN, LRCH1, LRP2BP, LRRC25, LRRC41, LRRC59, LRRC8A, LRRFIP2, LRRK1, LSG1, LSM7, LUZP1, LY86, LYPLAL1, LYST, MACROH2A1, MAF, MAGOH, MAK, MAN2A2, MAN2B1, MANBA, MANF, MANSC4, MAP2K2, MAP2K6, MAP3K3, MAPK6, MAPK8, MAPK8IP3, MARCHF10, MARCHF3, MARCHF8, MARF1, MAST2, MAST4, MAT2A, MAT2B, MATCAP2, MBLAC2, MBNL1, MBTD1, MCRIP1, MCUB, MED4, MED8, MED9, MEF2A, MEGF11, MEP1B, MESD, METAP1D, METTL24, MEX3C, MEX3D, MFNG, MGST1, MGST3, MICAL3, MICU3, MIF4GD, MILR1, MKRN1, MLLT1, MMGT1, MMP28, MOB3C, MOB4, MOK, MORF4L2, MORN3, MRC2, MRPL17, MRPS11, MRPS22, MRPS24, MRTFA, MS4A7, MSH6, MSMB, MSRB2, MTARC1, MTCL1, MTCP1, MTDH, MTF1, MTMR14, MTMR6, MTNAP1, MYBBP1A, MYDGF, MYO18A, N4BP2, N4BP2L1, NAA50, NAB1, NADK, NANP, NAP1L3, NAP1L4, NAPA, NAPEPLD, NARF, NARS1, NAT9, NBEAL2, NBR1, NCBP1, NCKAP5, NCLN, NCOA2, NDFIP1, NDFIP2, NDRG1, NDST1, NDUFB2, NDUFC2, NEBL, NECAP1, NECTIN1, NEDD8, NEK7, NEMP1, NEU1, NEURL1B, NF2, NFAT5, NFATC1, NFATC2, NFIA, NFIL3, NFKB1, NFKB2, NFKBIA, NFKBIB, NFKBIZ, NFU1, NLRX1, NME2, NMNAT3, NMT1, NOCT, NOLC1, NOP56, NOP58, NOTCH2, NPC2, NPEPL1, NPFF, NPL, NR3C2, NRAP, NREP, NRG3, NSDHL, NSL1, NUBPL, NUDCD1, NUMB, NUP37, NUPR1, NVL, NXT2, ODAD4, ODC1, OGFRL1, OPTN, OSBPL11, OSBPL1A, OSM, OTOP1, OTULINL, P2RY1, P2RY12, P4HA1, PABIR1, PACS1, PADI2, PAF1, PAK1IP1, PAK4, PALD1, PANK3, PAPSS1, PAQR3, PARM1, PARN, PBDC1, PCDH9, PCMT1, PCMTD1, PCNA, PDAP1, PDCD10, PDCD4, PDE1A, PDE4B, PDE6D, PDE8B, PDGFB, PDIA4, PDK1, PDLIM2, PDPN, PDXK, PEAK3, PECR, PEDS1, PES1, PFKFB2, PFN1, PGAP1, PGS1, PHB1, PHF13, PHKA1, PHLDB3, PHTF1, PHTF2, PIGG, PIGT, PIGU, PIK3CD, PIM3, PIR, PITPNB, PITPNM1, PKHD1, PLA1A, PLA2G15, PLA2G2D, PLAC1, PLAGL2, PLAU, PLCB1, PLCE1, PLD1, PLEK, PLEKHA2, PLEKHF1, PLEKHM1, PLEKHM3, PLK3, PLOD1, PLSCR3, PLXNA1, PLXNA2, PMAIP1, PMPCA, PMVK, PNKD, PNPLA8, POC5, POLR1C, PPA1, PPARG, PPFIBP2, PPIC, PPID, PPIL2, PPM1K, PPM1L, PPM1M, PPME1, PPP1CB, PPP1R11, PPP1R12C, PPP1R15A, PPP1R15B, PPP1R35, PPP1R37, PPP2CA, PPP2CB, PPP2R1A, PPP2R1B, PPP2R2A, PPP2R2C, PPP4R2, PRDX6, PREB, PRELID1, PRKAG2, PRKAR2B, PRKCB, PRKCE, PRKCI, PRKDC, PRKX, PRMT1, PRPF3, PRPSAP2, PRR14, PSD3, PSMA5, PSMB3, PSMC4, PSMD1, PSMD11, PSMD13, PSMD14, PSMD8, PSPH, PTCH1, PTER, PTGES3, PTGR1, PTGS2, PTMA, PTPDC1, PTPN1, PTPN12, PTPN4, PTPRA, PTPRG, PTTG1IP, PXK, PYCARD, RAB10, RAB18, RAB21, RAB27A, RAB43, RAB5C, RAB5IF, RAB7B, RACGAP1, RACK1, RAI14, RALGAPA2, RALGDS, RANBP1, RANBP10, RANBP9, RAPGEF4, RAPGEF6, RARS2, RASD1, RASSF3, RBBP8, RBFOX2, RBM23, RCBTB2, RCSD1, REC8, RELB, RELCH, RELL1, RER1, REV1, REXO1, REXO4, RGCC, RGS18, RGS2, RHBDF2, RHOBTB3, RHOC, RILPL2, RING1, RIPK2, RNASEH2A, RND3, RNF11, RNF125, RNF128, RNF135, RNF145, RNF157, RNF2, RNF44, RPAIN, RPAP3, RPL21, RPL26L1, RPL28, RPL32, RPL35, RPL35A, RPL4, RPL6, RPL7A, RPL8, RPN2, RPS10, RPS13, RPS2, RPS3, RPS5, RPS6KA3, RPS6KA5, RPS8, RRAGA, RRAGC, RRP1, RRP12, RRP15, RSBN1L, RSL24D1, RSPRY1, RUSC1, RWDD2B, RYBP, S100A10, S100A8, S100PBP, SAFB2, SALL1, SAMD13, SAMHD1, SAMTOR, SAR1A, SAR1B, SARS1, SBF2, SBNO1, SBNO2, SCAI, SCIN, SCLY, SCN3B, SCRIB, SCYL3, SDF2L1, SDHAF4, SDS, SEC11A, SEC13, SEC23B, SEC23IP, SEC63, SEL1L, SELENOF, SELENOS, SEMA3C, SEMA4B, SEMA4F, SENP5, SENP8, SERAC1, SERF1A, SERP1, SERPINB6, SERPING1, SERPINH1, SERTAD1, SESN1, SETX, SF3A3, SF3B6, SGCZ, SGK1, SGPL1, SHC3, SHCBP1L, SHISA9, SHPK, SIAE, SIAH2, SIK3, SIPA1L1, SIRAL1, SIRPB2, SLAMF7, SLC11A1, SLC11A2, SLC12A1, SLC12A6, SLC18A1, SLC18B1, SLC1A5, SLC20A1, SLC22A3, SLC25A30, SLC27A6, SLC29A3, SLC2A9, SLC31A1, SLC35A2, SLC35B2, SLC35E3, SLC37A2, SLC38A9, SLC39A1, SLC3A2, SLC41A2, SLC45A2, SLC46A3, SLC4A8, SLC5A1, SLC5A3, SLC5A6, SLC66A1, SLC66A2, SLC7A11, SLC7A5, SLCO2B1, SLCO3A1, SLCO4C1, SMAD3, SMAD6, SMAD7, SMAP1, SMARCA4, SMIM14, SNAP47, SNRPB, SNRPC, SNRPD1, SNUPN, SNX1, SNX13, SNX18, SNX24, SNX3, SOCS1, SOCS3, SOCS6, SOD2, SP110, SPATS2, SPATS2L, SPDYC, SPECC1, SPG11, SPIC, SPINDOC, SPMIP4, SPRING1, SPTSSA, SQLE, SQSTM1, SRM, SRP54, SRSF3, SSH1, SSPN, ST13, ST14, ST6GAL1, ST7, STARD4, STAT3, STAT5B, STIP1, STK3, STOML2, STRAP, STRBP, STX4, STXBP1, SUB1, SUGT1, SULF1, SUMF2, SUPT6H, SURF4, SUSD3, SWAP70, SYNE3, SYNGR2, SYPL1, SYS1, TAPT1, TARS1, TBC1D10B, TBC1D20, TBC1D24, TBC1D2B, TBC1D4, TBC1D8B, TCEANC2, TCF4, TCP1, TDRD1, TDRD9, TEAD4, TEC, TESC, TEX2, TEX26, TEX30, TFB1M, TFEC, TFG, TFRC, TGM1, TGM2, TGM3, THBS1, THBS2, THNSL2, THOP1, TIAM1, TIFA, TIMM8A, TIMMDC1, TIMP1, TIPRL, TLE3, TLE5, TLNRD1, TLR10, TLR2, TLR3, TLR7, TLR8, TM9SF4, TMED10, TMED4, TMED7, TMEM11, TMEM129, TMEM138, TMEM156, TMEM161B, TMEM170B, TMEM181, TMEM236, TMEM26, TMEM272, TMEM273, TMEM33, TMEM41B, TMEM86A, TMEM87A, TMEM88, TMF1, TMLHE, TMOD3, TMTC3, TNFAIP2, TNFAIP3, TNFAIP6, TNFSF9, TNIP1, TNIP2, TNIP3, TNK2, TNRC6B, TOMM40, TOMM7, TP53BP1, TP53INP1, TPCN1, TPRG1, TPT1, TRAF3, TRAF3IP3, TRAF4, TRAIP, TRANK1, TRAPPC10, TRAPPC5, TREM1, TREM2, TRIB1, TRIM24, TRIM52, TRIP10, TRMT112, TRMT2B, TRPC4AP, TRUB2, TSC1, TSKS, TSNAX, TSPAN3, TSPAN31, TSPAN33, TSPYL2, TTC19, TTC39A, TTF1, TTLL11, TTYH2, TUBD1, TUBGCP5, TWF2, TWSG1, TXLNB, TXNDC16, TXNDC5, TXNL1, UAP1, UBC, UBE2A, UBE2D3, UBE2O, UBLCP1, UBN2, UBQLN1, UBTD1, UBTD2, UBXN2B, UCHL3, UCK1, UCK2, UFC1, ULK4, UNC5C, UNKL, UQCC5, URM1, UROS, USE1, USP24, USP31, USP35, USP7, UTP6, UTRN, UVRAG, VEZF1, VIL1, VMA22, VMP1, VPS37A, VPS50, VWA2, WASHC4, WASHC5, WDFY1, WDPCP, WDR11, WDR47, WDR6, WDR62, WDR7, WDR74, WDR76, WEE2, WLS, WRNIP1, WSB2, XBP1, XKRX, XXYLT1, XYLB, YIF1B, YIPF2, YIPF6, YRDC, YWHAE, YWHAH, YWHAQ, ZBTB10, ZBTB11, ZBTB14, ZBTB35, ZBTB38, ZBTB6, ZC3H12C, ZC3H12D, ZC3H6, ZC3HAV1L, ZCCHC14, ZFP14, ZFP36, ZFP62, ZFP90, ZFPM1, ZFTRAF1, ZGPAT, ZHX2, ZMAT2, ZNF133, ZNF182, ZNF200, ZNF212, ZNF3, ZNF362, ZNF385A, ZNF395, ZNF451, ZNF511, ZNF516, ZNF593, ZNF629, ZNF652, ZNF653, ZNF655, ZNF664, ZNF697, ZNF74, ZNF827, ZNHIT6, ZNRF1, ZNRF2, ZPBP, ZPR1, ZSCAN20, ZSWIM3
